Paper: PMC4490541
Source: Rummagene, which extracts columns of genes from supplementary tables. Genes are given as human symbols even where the study used another organism, and not in the table's order.

Column: ijms-16-14098-s001.xlsx-Table_S2-Table_S2_Predicted_targets_for_cfa-let-7b_cfa-let-7c_and_cfa-miR-103
Caption: Click here for additional data file
Genes (681): GOPC, LUZP1, PCARE, WIPI2, ACTG1, SALL1, SATB2, ADD1, CEP135, ADGRA2, GPR63, HMGA2, HEG1, LRP1, NUFIP2, WASF3, HUWE1, LRRC55, SCAI, MTUS2, DLG4, USP47, TPD52, GNPNAT1, N4BP1, ZFPM2, CCDC6, ZDHHC3, PIANP, SPATS2L, SLITRK3, EFNB2, ELAVL3, TJP1, PALM2AKAP2, CAMK2G, IGSF3, TGFBR2, OGT, CEP85L, NDEL1, DYRK2, ADAMTSL3, MEF2D, PRMT8, GATAD2A, RAB15, DUSP15, STRN, AKT2, CCNJ, ZHX3, PDE8B, SH3GL2, AGFG1, THAP6, MYNN, KCNIP2, TNPO1, NR1D2, MGA, AJUBA, NRIP3, BAZ2B, VCAN, OLFM1, FAM219A, GRPEL2, BCL2L2, ATXN1L, GGA2, GREM2, C12orf76, SLC35A3, ZBTB10, USP42, TMEM260, AXIN2, UBE2W, PEG10, NAV2, NUP50, SARM1, CDK12, CPEB3, ZBTB34, ADCYAP1, RASSF5, PPP2R5C, CGGBP1, UBR3, CRELD1, SLC20A2, TLK2, CLIP1, PELI2, RGS4, PLEKHG6, DKK1, VOPP1, CDK5R1, KDM7A, TWF1, NPAS2, APBA1, CD276, REST, LONRF3, TM7SF3, TMEM52, PLB1, FUCA2, RORA, DSEL, YAF2, FAM168B, MGST2, SLC9A8, NSD2, TMEM123, KIF21A, SMAP2, LRP1B, JAKMIP2, FURIN, CHD2, CRTAP, CHST11, GK, HACD2, TBL1XR1, MYB, ZNRF2, FAM110C, ARHGAP32, JAK1, AKAP5, SPAG9, YTHDC1, SUZ12, ETNK1, TMEM184B, PRR14L, HACD3, SLC8A2, C2CD5, ABL2, SMAD2, TRABD, FGF18, ZNRF3, CHD1, ICE1, LIMD1, FOXP1, SEC22C, PNISR, IFNLR1, HIC2, FAM81A, NAV1, SALL4, VCL, TRPV3, HOXC10, ABI3BP, HYCC2, MAPK6, UBE4A, CALU, THY1, MEGF11, GNS, HMGA1, TNFAIP3, SEMA4F, NOTCH2, MBNL2, ZNF711, MFAP3, WASHC4, PTP4A2, PAIP2B, NRIP1, RUNX1T1, FBXO32, CAMKV, GRID1, ST3GAL2, APPL1, WDR20, NDOR1, ARHGAP28, BTLA, ATXN7L1, KIF23, RAB11FIP2, ZNF362, PPP6C, CCSER1, JOSD1, NFIA, TSPEAR, PSORS1C2, CSNK1G2, SGMS2, SBNO1, SH3BP4, SPTBN4, SRSF6, ARHGAP5, CREBRF, CNTNAP1, VAMP4, TSPAN5, PLAGL2, SLC2A13, KPNA1, DZIP1, WARS2, NOVA1, GABRG2, ZBTB39, WNT4, MAF1, EBF1, PPARGC1B, MBNL3, OTUD4, EDA, OSBPL6, BCLAF3, KCNC4, FEM1C, PI15, RETREG3, COBLL1, ITSN1, LYPD3, SLC35B2, TACSTD2, SAYSD1, RAI14, RC3H1, SCN1A, SH3BP5L, CAPZA2, RDH10, TBC1D8B, UPF2, KCND1, P3H2, SOCS7, SNCG, CDC42SE1, INO80D, RNF19A, SPRY3, POU2F2, PDE4D, FLOT2, PPP6R2, GRIA4, WNT16, GATM, ARID3B, KIF5A, CASK, RFWD3, ACVR2B, SLAMF6, RNMT, ZC3H12C, PNKD, AMOT, DPH6, DPYSL3, PAG1, TMEM33, IPO9, G3BP2, SLN, TMEM135, DCP1A, CDK14, GNAI3, SLC45A4, DYNC1LI2, RAB1B, ERLIN1, FBXL18, PCGF5, ZNF654, CCNE1, GALNT7, GGA3, ZNF770, ENSA, LATS2, FZD4, UHMK1, POLDIP2, CDC23, ENTREP3, DLG5, SCAF11, ZNF687, EIF4EBP2, ATP13A3, CD164L2, VCF1, UBE2O, FCHSD1, PAFAH1B2, SLC35G1, WWP1, MYCBP, HLF, ANK1, ENTPD7, MIB1, FOXJ3, CHRM1, SRGAP1, WNK1, TMEM35A, FAM117B, ESR1, CLSPN, ST13, WNT3A, PLEKHF2, CDK6, ESRRA, LCOR, CLCN5, THOC2, MIGA1, ELK4, BLOC1S5, NMT2, TNRC6B, UNC80, GIT2, ITGA2, STRIP1, SYT6, SNX30, LIMD2, MAPK1IP1L, PRTG, PRRT2, CACNA1D, FOXJ2, PHYHIPL, CCDC152, TRIAP1, CHIC1, ZC3H7B, IRS2, HIPK2, ATL2, HS6ST1, NKTR, TDG, ADAMTSL2, LRRC8D, NR2C2, KIF3B, DENND1B, PCDH17, ZC3H12B, RAP2C, SYNRG, RASSF8, DCAF5, AMMECR1, SLC31A1, UBE2J1, POGLUT1, MN1, PDIK1L, IHH, ZBTB8A, SPRY1, HOXA7, SLAIN2, PHF20, TRIM9, SEMA6A, MASP1, ATF7, DCBLD2, SOWAHC, NCBP3, SLITRK1, PPIP5K2, BTBD7, FGF2, CELSR2, SMCHD1, SOST, ZNF449, CREB5, PRKAB2, NMT1, HCFC1, STAG1, NPEPL1, TMEM248, COL22A1, CACNA1C, GALNT15, RNF24, CACNA2D1, STYX, HNRNPA2B1, ADM2, RNF44, IGF2BP2, ELF4, NAP1L1, SH2D2A, EN2, ACTR2, EXOC5, ASH1L, CHD6, SIPA1L2, LRP2, CORO2B, AK2, CCDC50, KIAA0232, MTMR12, UQCC1, LRRC32, ASAH1, COPS2, CISD1, FIGN, HELZ, TBKBP1, KCNH1, ZCCHC2, CSMD1, CCSER2, OPA3, MBNL1, RPS6KA3, NOL4L, ANK3, KLHL18, BAZ2A, KPNA3, ZNF398, SNX18, PRKAR1B, RTKN2, GPCPD1, UBFD1, DICER1, LARP4, PPP3R1, CDV3, PLEKHA1, LOXL4, SETD1B, TSC1, SLC71A2, BTG2, RPGRIP1L, AK4, FAT4, EIF2S1, AGO4, DUS1L, GALNT13, GPR137, SYDE2, LTBP2, SUN2, DESI1, UBE2R2, MYBL1, PRP4K, CNOT6L, GPAT4, MAP4, SESN2, KATNBL1, IRF2BP2, SNRK, CTNND1, EFR3B, EPM2AIP1, IGF1R, IKZF4, VEGFD, PARD6B, PDS5A, TOB2, BACH2, ENTREP2, PDCD10, NEDD9, CASKIN1, GTPBP2, ATP7B, IGSF9B, NECTIN1, PITPNA, TMEM47, PSMF1, RBM24, SCAMP5, EVA1A, ANKRD44, LAPTM4A, RASL12, SEMA4G, BCL11A, BLMH, KCMF1, PURB, NPAS3, TRAF3, FSTL4, KRT85, FEZF1, MAP3K3, TPP1, PRKG1, EIF4B, AGO1, UBL3, LRRC8B, ADGRB3, SLC2A3, ARIH2, SF3A1, ARMC8, MTMR4, RNF125, CELF2, MTF1, TLE4, FRAS1, TTL, AFF4, PDK4, PTGS2, MOB3B, SVEP1, KPNA4, CCNJL, PLAG1, RBM8A, ZMYM2, TAB2, GPC6, ANKIB1, AMOTL2, SH3BP5, RNF157, CALN1, EIF1AX, PPP4R3B, RIF1, PACSIN1, PAQR9, GATAD2B, RS1, KRTAP4-4, ABHD17C, NFIB, NF1, VPS4A, DLL1, CC2D1B, CAMKK1, SIK2, USP45, FAM217B, BSDC1, CCDC178, SLC5A3, CYRIA, TLK1, CCNYL1, SNX3, ARMC1, DCUN1D3, THSD7A, FBXW7, ZYX, NRP2, FBXO10, CNNM4, CARM1, TGIF2, KLF4, RSPO3, PIK3R1, HNMT, ANO3, HOXD10, SOX6, GPATCH8, GGACT, PYGO2, MAPKBP1, PLA2G2F, CTNS, DCUN1D4, TENT4B, FNBP1L, FRYL, PCGF2, PI4KB, MXD4, MYH9, AP3M1, EOMES, SUSD6, FERMT2, ZNF641, MED26, APCDD1L, HTR4, FRMD4A, KY, NAA15, RIMS3, SYNDIG1, ST8SIA4, CDC27, BDNF, SPIN1, TGFBR3, USF3, HAPSTR1, UGGT1, RFX7, GLUD1, PAQR5, PPM1E, ZNF282, TSPAN9, NUAK1, NSG1, SMARCE1, PANK4, SOS1, HIGD1A, FAF2, FGF7, PRKCE, ANKRD52, FRK, SIX4, ST8SIA3, TMEM121B, SUFU, NDRG4, TMEM25, CAB39, ADNP2, YWHAH, RNF38, HERC2, SINHCAF, CYBB, DCLK1, HSDL1, SCN2A, NOS1, HOXA10, DCAF10, SAMD12, NREP
